Paper: PMC9895078
Source: Rummagene, which extracts columns of genes from supplementary tables. Genes are given as human symbols even where the study used another organism, and not in the table's order.

Column: 41467_2023_36062_MOESM4_ESM.xlsx-Fig6-Fig6e
Genes (115): ABI3BP, ACTA2, ADAM12, ANPEP, BASP1, BGN, BMP1, CALD1, CAP2, CAPG, CDH11, COL11A1, COL12A1, COL16A1, COL1A1, COL1A2, COL3A1, COL4A1, COL4A2, COL5A1, COL5A2, COL5A3, COL6A2, COL6A3, COL8A2, COMP, CTHRC1, CXCL12, DAB2, DCN, DPYSL3, DST, ECM1, ECM2, EDIL3, EFEMP2, ELN, EMP3, FAP, FAS, FBLN1, FBLN2, FBN1, FLNA, FN1, FSTL1, FUCA1, GEM, GJA1, GLIPR1, GPC1, GPX7, HTRA1, IGFBP2, IGFBP4, IL32, INHBA, ITGA5, ITGB1, ITGB5, JUN, LAMA2, LAMA3, LGALS1, LOX, LOXL1, LOXL2, LRP1, LRRC15, LUM, MFAP5, MMP14, MMP2, MXRA5, MYL9, NID2, NNMT, NOTCH2, P3H1, PCOLCE, PDGFRB, PDLIM4, PLOD1, PMEPA1, PMP22, POSTN, PRRX1, RGS4, SERPINE1, SERPINE2, SERPINH1, SFRP4, SGCG, SLIT2, SLIT3, SNAI2, SPARC, SPOCK1, TAGLN, TGFB1, TGFBI, TGM2, THBS2, THY1, TIMP1, TIMP3, TNC, TNFAIP3, TPM1, TPM2, VCAM1, VCAN, VEGFC, VIM, WIPF1
